Paper: PMC9496771
Gene lists read by software from the paper's tables and supplementary files (Rummagene). Names were converted to human gene symbols, whatever the organism studied; row order is not kept.

Column: cells-11-02887.nxml--Gene
Caption: CA, USA. Primers were obtained from Eurofins MWG Operon. Primer sequences are listed in **Table 2**  Primer sequencesAGTR2BDNFGAPDHGDNFGFAPMBPNGFP0p75S100BTGFβR
Genes (8): GDNF AGTR2 BDNF GAPDH GFAP S100B NGF MBP
